Paper: PMC11844274
Gene lists read by software from the paper's tables and supplementary files (Rummagene). Names were converted to human gene symbols, whatever the organism studied; row order is not kept.

Column: ijbsv21p1478s1.pdf-1-Antibody
Genes (10): AKT1, ALKBH5, APOE, FASN, FTO, GAPDH, IGF2BP2, METTL14, METTL3, WTAP
